Paper: PMC13793229 (part 1 of 2)
Gene lists read by software from the paper's tables and supplementary files (Rummagene). Names were converted to human gene symbols, whatever the organism studied; row order is not kept.

Column: 41467_2026_78816_MOESM1_ESM.xlsx-3_Functional_Alleles-hgnc_symbol; 41467_2026_78816_MOESM1_ESM.xlsx-3_Functional_Alleles-ensembl_id
Genes (76): SIAE, CCDC9, DAPK3, FAN1, CCDC13, KRT20, ERO1B, SIRT5, PFAS, LY75, OTUD7A, ZNF730, LIMS2, ODAD1, CIMAP1D, TSPAN33, PYROXD2, MTOR, ASTN2, P2RX5, TMEM17, TAF11L11, STARD6, TBC1D9B, SHKBP1, HIBCH, CFAP90, CENPF, ITM2C, ST18, SLC9B1, SPG11, RGPD4, CAPN1, OVCH2, COL1A1, RIC8B, SH3RF1, DNASE1, DYM, C1QTNF9B, ZNF592, MYBPHL, INPP5B, ADPRHL1, KATNIP, MYO3B, CYP4X1, USP6, KMT2C, PPP1R3G, MUC16, FLII, LRP1, TMEM245, TTLL3, SPIDR, EEPD1, PERM1, PAX1, ACO1, GALNT15, TNNT2, DPP7, CNTN6, TMEM40, EPB41L4B, PDE11A, ATP6V0A1, CYP4B1, HAP1, PYGB, PPFIA4, MUC5AC, NEBL, NXPH3

Column: 41467_2026_78816_MOESM1_ESM.xlsx-7_mGWAS_Results-vep_most_severe_consequence_gene_id; 41467_2026_78816_MOESM1_ESM.xlsx-7_mGWAS_Results-gene_symbol
Genes (245): AKAP6, DOLPP1, TUBGCP5, PPP1R14C, MYZAP, OR2T7, AOC1, HEATR4, DNMT3B, MMP24, ABCG2, MAP3K13, CAMK4, SH3BP4, ABCC1, CACNA1C, SH3GL2, PHYHD1, KIF26A, LRP1B, MYO18A, TNS4, SLC22A2, CACNA1E, KYAT3, FLYWCH1, CARD18, KSR2, SRGAP2, SNAP91, SMOX, UGGT2, HTR4, PLEKHA7, UGT1A8, MARK3, MCM3AP, GGT1, PARVB, AGXT2, SLC7A13, SPATA16, GGACT, ACADL, SLC22A4, CYB5R3, CERS4, DGCR2, TNFRSF10C, VWA3B, MTR, DEPDC1B, SYNDIG1, ZNF763, SEPSECS, SAMD5, FHIT, TOX, GRIN2A, MVB12B, DLGAP2, ITFG1, EPC2, SLC6A13, NEMF, MAPK8IP2, PNRC1, ZKSCAN5, WDR20, SLC30A3, MYO16, CERS3, AKR1B10, KIF18A, CAPZB, NDUFS6, CPT1B, HBZ, CBFA2T3, TRPC4AP, TMEM132E, CNKSR3, UNC5A, OR11L1, STPG2, HS6ST3, BCO1, KLHDC4, PON1, FAM234A, TTC7B, PGGHG, ACY1, RUSC2, RALYL, MTHFD1L, ENOSF1, SVIL, EGF, TRAPPC10, CTC1, CD164, STX11, ROCK1, FADS2, FGFRL1, ROBO2, WASHC5, PYROXD2, PEX1, PFDN2, RPS7, GTF2H1, PTPRM, POPDC3, PIGF, CFAP61, FGF12, HBS1L, MKRN2, HMCN2, ACOX1, TUBB8B, GCKR, ACSF3, ADAM12, RNF8, ABO, CNDP1, SNX30, ACADS, C19orf53, CLDN18, DMGDH, PURG, VAV1, TMPRSS11E, PER1, PTPRN2, WHRN, DIAPH3, GRIK2, RHBDF1, STARD9, HTR3D, OTOGL, ADA, KCNAB1, NT5C2, GDPGP1, ME3, CA14, CACNA2D3, C1S, DDR2, CELSR1, HAS1, ACER2, GRID1, ALMS1, UGT1A6, FBN3, RASGRF2, GLI3, PDE7B, PAH, RECQL4, MED15, GSAP, EIF4A1, GBA3, PTPRB, CYP4F11, ART3, GRIA4, CAND1, ACE, TTC38, CIMIP5, AP3B1, GLIS3, SH3RF3, SHROOM3, FMN2, WWOX, LRRTM4, ABCC4, KALRN, PTPA, UGT3A1, IDNK, ASB14, NDST4, FAM241A, TBX6, FRMPD1, WASHC1, TRPM2, ATP10D, FKBP9, JAM3, ACSM2A, ATP6V0A4, TMEM229B, ST6GALNAC3, SHANK2, SLC28A1, PCSK6, ZFHX4, TMTC1, RGS7BP, L1TD1, FLVCR1, SLC10A6, SUSD6, DOCK1, MGMT, RAPGEF5, FADS1, UBAP2, SLC4A4, ANO6, LY86, ARHGEF7, SYNE2, RALGPS1, GGT5, OPN3, DNAH11, CNDP2, PRR14, CNTNAP2, TRERF1, ATXN7L1, RHBDL1, TSHZ2, NT5C3A, RBM25, ELP5, DIP2C, COMT, PLD5, ANKRD22, H1-8, AGTR1

Column: 41467_2026_78816_MOESM1_ESM.xlsx-8_mGWAS_gnomAD_Rare-vep_most_severe_consequence_gene_id
Genes (353): ELOVL3, OASL, BHMT, BLTP2, A4GALT, TRIAP1, CABP1, MAP3K4, SSH2, ACY1, NCOA6, CD163L1, AREL1, NT5C2, FAM222B, TRUB2, SMARCC1, LDAF1, PLA2G1B, SRC, DCAF1, WBP1L, ARL3, DNAH3, UNC119B, DNAL1, NALCN, BLMH, SETD1B, TGDS, DNAJC21, BBOF1, TAOK1, PHF20, NFAM1, BPIFA2, SIPA1L1, IFRD2, NQO2, FBN3, WFDC10A, QRICH1, ACSM2B, PXN, GTSE1, SLC22A2, TRPM8, RBM12, CCDC12, TENT2, GPX1, UGT1A8, ZER1, HPSE2, PPARA, FADS2, IL7R, CNNM2, ANKS4B, TRPC4AP, GSS, TTPAL, STK4, GRAMD4, CNBD2, ENDOG, CMPK1, PRKAR2A, PSMD9, IQCF6, PCGF6, KIAA0930, NSRP1, CLIP1, RAB11FIP4, MST1, MIGA2, UBA7, GLE1, AAR2, FLOT2, TKFC, CACNA1A, RAD54L2, UQCC1, GOT1, CAPSL, CPS1, LMBRD2, TBC1D22A, ATXN10, SLC8A3, CA5A, NUP188, MYH11, CYB5R3, BRIX1, ZNF341, ZNF410, WNT7B, CYP4B1, CNDP2, DNM1, MYL3, TBC1D13, ZNF250, TMEM258, GBA3, GDF5, DLGAP4, EFCAB8, COX16, SLC68A1, CDC25A, GPC6, SPPL3, HJURP, SEMG1, SUFU, MYRF, ODF2, BICDL1, ERI2, BSN, SLC22A3, BPIFA3, NEURL1, TBCA, IP6K1, TMEM275, HCAR1, ACOX1, EFCAB5, GBP7, ABCC4, RILPL2, FBLN1, NLK, DNAH1, PCBP4, HNF1A, PDRG1, CRYM, TTC38, PACSIN2, ATPAF1, USP19, TTC23L, ASIP, SFXN2, RBM25, SPEF2, FOXN1, UGT3A1, PRLR, EXOC7, JMY, RNF10, DNAH10, POLR3E, ACSM3, ZFYVE1, P2RX7, GBP3, ANAPC5, KLHL18, ARFGAP3, CCDC62, MED6, DCAF12, VAMP1, PTPA, VPS33A, POC1A, CNDP1, GTF2B, SOD2, MORN3, DOCK3, TPX2, RGS6, HEMK1, DCAF4, UGT1A5, MAPRE1, MOSMO, ARSB, COQ5, NF1, KYAT3, FGF14, TGIF2, GOSR1, VSX2, C19orf53, C20orf144, PRAM1, SLC33A2, DIABLO, DYNC2I2, TNFAIP1, CCDC71, BCL7A, FAM161B, BPIFB6, CHKB, C12orf43, PODNL1, PBRM1, OTOA, RFX1, TMTC4, KIFC2, PIGU, PYROXD2, SFMBT1, SARM1, CBFA2T2, DDB1, ADA, CACNA2D2, RHOA, CIT, SERPINB6, CMYA5, SAG, PCCA, ARSA, UGT1A9, SLC27A4, HNF4A, NADK2, CAMKK2, DMGDH, RAI14, RSKR, ASXL1, CC2D1A, CYB5A, ACSM5, RPS6KL1, BEST1, CFAP251, KDM2B, WFDC9, YES1, TP53TG5, DHX30, KNTC1, ITCH, NOL4L, DPF3, LRRC23, ABCC1, PEX5, MRI1, CLYBL, R3HCC1L, LTBP2, SCAMP1, TRIM47, SETD2, SEMA3G, PIPOX, CLDN10, POFUT1, GBP1, YJU2B, PKIG, ITGBL1, ARHGAP39, STIL, DAG1, UQCRC2, HPS1, BRME1, BHMT2, PTH1R, RANBP3L, ADGRL1, MARCHF2, LIN52, MAP4, WFDC2, C12orf57, NCOR2, ELP6, MYO18A, ZNF407, TMA7, MROH2A, UQCRC1, LHFPL2, SUN5, TM9SF2, USP40, MLXIP, SPTAN1, ABCD4, TOX2, AGXT2, INPP5D, LYRM1, FKBP9, C3orf18, GBF1, PSEN1, VRTN, COMMD7, MON1A, BPIFB3, NGEF, RBM6, NUMB, UGT1A1, SYNDIG1L, LDB1, PDCD11, MMP24, HEATR4, MTCL2, HOMER1, KLHDC4, SYT7, GCN1, BBS9, DIPK1C, ACSM1, CERS4, IGF2R, EPB41L1, DNMT3B, ARIH2, ACSM2A, XKR7, PTPN6, CYP4A11, DMBX1, ENTPD5, VWCE, SNTA1, ALDH6A1, COX4I2, TRIM8, JPH2, CELSR1, RILPL1, RAD1, AVL9, AOC1, EVPL, SCAP, PKN2

Column: 41467_2026_78816_MOESM1_ESM.xlsx-8_mGWAS_gnomAD_Rare-gene_symbol
Genes (349): ACY1, ENDOG, ELOVL3, NLK, GPX1, ACSM1, NGEF, DNM1, MRI1, WFDC9, HPSE2, ZER1, ZFYVE1, TKFC, VSX2, INPP5D, SYNDIG1L, PPARA, TTC23L, BRIX1, ACSM2A, CLDN10, TRPC4AP, GSS, DCAF1, TBC1D22A, BPIFA3, SIPA1L1, NUP188, UQCC1, TGDS, LYRM1, MROH2A, LRRC23, HEATR4, BCL7A, XKR7, CA5A, IFRD2, HCAR1, R3HCC1L, MYH11, PHF20, SETD1B, FAM222B, SNTA1, WBP1L, KNTC1, DIPK1C, PYROXD2, CERS4, ERI2, LHFPL2, TMA7, GBF1, PCBP4, GPC6, BPIFB3, CHKB, BBOF1, TBC1D13, SSH2, PKIG, NEURL1, DNAH3, FBN3, KLHL18, QRICH1, GBP3, NALCN, SLC22A2, LMBRD2, RHOA, CYB5R3, CYP4B1, BLMH, PLA2G1B, AAR2, ITGBL1, SEMA3G, ACOX1, CAPSL, PEX5, ABCC4, TENT2, IL7R, MOSMO, STIL, MORN3, BPIFA2, SPTAN1, UNC119B, UQCRC1, GTF2B, SRC, RILPL2, NOL4L, PTPA, ALDH6A1, YES1, HNF1A, NT5C2, FKBP9, AOC1, CPS1, SMARCC1, NCOA6, SARM1, LDAF1, IQCF6, CYB5A, DMBX1, TRUB2, ACSM3, GOSR1, TM9SF2, CABP1, EFCAB8, RFLNA, VWCE, PIGU, JPH2, PDRG1, USP40, WNT7B, ASXL1, SLC33A2, SETD2, AGXT2, TTC38, DCAF12, CDC25A, TRIM8, MMP24, HPS1, CACNA2D2, CELSR1, DOCK3, DLGAP4, CCDC71, PCCA, CACNA1A, EFCAB5, MIGA2, MST1, MAPRE1, RAI14, TMTC4, PKN2, NSRP1, TNFAIP1, PCGF6, TMEM275, BEST1, WFDC2, SLC8A3, CFAP251, CYP4A11, TRIAP1, DPF3, IP6K1, ABCD4, TTPAL, TMEM258, TOX2, SPPL3, EPB41L1, LIN52, VPS33A, PTPN6, CNDP1, NADK2, SUN5, CLYBL, ATPAF1, CD163L1, CNDP2, PSEN1, BPIFB6, USP19, TP53TG5, RNF10, GOT1, UQCRC2, STK4, SEMG1, CCDC62, ARSB, RGS6, RPS6KL1, HNF4A, UGT1A8, CMYA5, PRLR, OASL, BHMT2, AVL9, PSMD9, SLC22A3, A4GALT, PXN, GTSE1, UGT1A5, DMGDH, ARHGAP39, MAP3K4, PRKAR2A, CBFA2T2, MLXIP, SAG, FLOT2, ARIH2, UBA7, CIT, PTH1R, SUFU, MON1A, RAD54L2, SPEF2, YJU2B, CLIP1, KDM2B, RILPL1, RANBP3L, ADGRL1, LDB1, CC2D1A, NF1, ABCC1, IGF2R, PBRM1, TPX2, DDB1, TGIF2, ANAPC5, RSKR, COX4I2, ASIP, ITCH, COX16, WFDC10A, DHX30, GBA3, FOXN1, SOD2, CRYM, SLC27A4, ARSA, FBLN1, TRPM8, VAMP1, SCAMP1, SFMBT1, ZNF410, RAD1, KIFC2, DNAH1, ODF2, FAM161B, SYT7, ZNF407, BSN, DNAH10, TRIM47, NCOR2, RBM12, ENTPD5, UGT1A1, NFAM1, AREL1, RFX1, MYRF, ACSM5, SFXN2, MYO18A, CCDC12, DNAJC21, ZNF250, SERPINB6, DAG1, ACSM2B, ZNF341, GRAMD4, MARCHF2, VRTN, CNNM2, MYL3, DNMT3B, PODNL1, BRME1, HEMK1, UGT1A9, NQO2, GBP1, COQ5, HJURP, FGF14, GBP7, SLC68A1, SCAP, ARFGAP3, KYAT3, TAOK1, LTBP2, MTCL2, ELP6, PIPOX, POLR3E, OTOA, PDCD11, RAB11FIP4, GDF5, HOMER1, DIABLO, MED6, GCN1, DYNC2I2, ATXN10, DCAF4, BLTP2, UGT3A1, ANKS4B, CNBD2, ARL3, MAP4, FADS2, EXOC7, COMMD7, PACSIN2, BHMT, EVPL, RBM25, ADA, TBCA, BICDL1, CMPK1, DNAL1, POFUT1, P2RX7, PRAM1, BBS9, RBM6, KIAA0930, CAMKK2, POC1A, NUMB, GLE1, KLHDC4, JMY

Column: 41467_2026_78816_MOESM1_ESM.xlsx-14_sVariant_Annotations-vep_most_severe_consequence_gene_id
Genes (1461): ARHGAP27, XAF1, MS4A5, TMEM63B, CNOT6L, DNAJB6, CAPN15, SMG6, EPSTI1, CAP1, TBC1D31, IFI44L, SOX6, NECAB1, SNIP1, LPCAT1, NEIL2, ACSL6, CX3CR1, ZNF107, GIN1, RHOBTB3, ERVH48-1, UTS2, ZNF266, MTRR, SETD2, CMTM4, CTSH, AOAH, TGM7, AMACR, DNAH11, SLC38A10, TMEM128, HEATR5A, XPO6, SLC25A48, DCTN4, FAM171A2, KPNA5, SEMA4D, CDC42BPA, ARAP2, MINDY1, ADGRE3, LRPPRC, LAIR1, SH3TC1, HMGN1, SENP7, CD33, KIF15, PCED1B, CHI3L1, NME4, XRCC4, KCNN1, IQCE, PMM2, ITPR2, DOCK8, IER5, COL18A1, NEIL3, SLC10A7, ATF6, KATNBL1, UBE2E3, GABARAPL1, PMF1, SLFN14, WFDC1, CCNY, DNAJC17, CTSZ, BABAM2, GMIP, DDTL, FBXO7, SP140, UBE2R2, PELI1, NSUN6, SUB1, FBXW7, IQGAP2, GGA2, ELOVL5, DNAJC3, NCBP3, LIG1, FAM204A, MRPS10, KDM4A, TDRD9, THEMIS, FYCO1, CLSTN3, TLR1, PRPSAP2, STAU1, COL28A1, TYW3, PRKRIP1, LILRA2, EPB41, UBASH3A, SBK1, GSKIP, COL8A2, STK38L, SIRT1, ICE2, ZDHHC2, CTSB, XYLT1, UHRF2, OCM2, MLH3, IPCEF1, TCP11L2, DCBLD2, LRRC9, JAZF1, GLT1D1, PACS2, NELFB, NOP9, CHRNA1, GLYAT, ADAT2, ZDHHC6, STK4, MELK, PCM1, RNF182, SHLD1, MBP, P4HA2, LGI2, BPGM, FCRL5, CCR2, DCDC1, SRP72, NGDN, EDC3, LTA4H, TRPS1, PARVB, UBE2N, IL5RA, MIOS, LNX2, APOC4, FAM227A, CEP63, SHC4, RPN1, GON4L, SLC17A9, USP42, FGGY, UNC80, DDX60L, SCUBE2, ENGASE, RNGTT, JAG2, CCDC18, NARF, SLC22A5, TVP23C, ZNF627, SGTB, MFN2, BRD3, TRIM14, PAG1, QNG1, SPTB, PFKFB3, SMAD5, GRK5, DAB2, KIZ, IFI27, SNX20, PDS5A, CD44, HIVEP2, PRELID2, PLCB1, FAM25G, SNRPB2, SWAP70, NINJ2, CNPY2, NT5C3A, PRR14L, IGF1, ABCC4, TLE5, OSER1, TMEM91, FAS, OSBPL3, MTCH2, INTS4, PBX4, CARD8, TMTC4, TAFA2, TMEM154, SV2C, PHTF1, PCTP, ZC3HAV1, GGCX, D2HGDH, NT5C3B, SPATA20, ZFAND1, LDLRAP1, INTS14, ACAP2, CHFR, KLRG1, TAPBPL, CMPK2, CDK19, KSR1, SMCHD1, PTPRC, ZNF749, ZDHHC17, TMC5, MYO1F, TMEM219, CAT, ZNF589, MIER1, TMBIM6, CDC27, MTHFS, ERAP2, NADSYN1, OR6N2, DENND2B, CD96, RORA, STYX, SMG9, GOLGA8B, SLU7, UBA6, VSIG10L, NFIX, ITGB2, PPIE, METTL8, ITGB3, NEB, CD300A, GYPC, DNAJB11, OIP5, LIN52, FKBP15, KAT2B, SYNRG, DCAF1, EIF2AK1, TMOD1, HELQ, XKR8, ADAP1, SART3, CCDC150, ST6GALNAC6, UPK2, TANK, WDR37, NLRP12, TUB, ZNF568, FOXJ3, ARL6IP4, SLC44A4, ZNF586, MYO15B, GLCCI1, OAS2, CASP3, NLRP10, PHACTR1, KLF12, ZNF236, ERICH1, RPS6KA5, FCHO2, ARID4A, MORC1, ABRAXAS1, PRPF18, SKAP1, BNIP2, SMC1B, COL6A6, LITAF, L3MBTL1, PLCG2, MAPK8IP3, PDE4D, LONP1, HLA-DPB1, IQCB1, APLP2, RPS6KB2, SLC35E2B, CBLB, RAPH1, NBAS, GJB7, ZBTB37, ZNF438, STAT5B, ADGRG3, QKI, FSD1L, COG5, MLF1, PLXNB2, SLC2A1, INPP4B, USP8, FLVCR1, ZNF180, ZNF254, CLEC17A, FURIN, TUBGCP3, RAP1A, TTF2, SPTLC1, THEMIS2, CAMKMT, ZCWPW1, CALB1, TMEM70, EIF2AK4, MMP25, NLRP5, NRIP1, ARPC1B, SIRT5, ELK4, AKT2, FAM161B, TNFSF13B, CEP20, LIAT1, GINM1, ATP23, TYW1B, ALDH6A1, ZNF746, INTS10, SIPA1L2, TANGO2, GOSR2, DIO1, STARD9, UMAD1, NSD1, DPY19L3, INPP5E, GSDMD, MTF2, FBXL13, UBE2J1, TMEM273, PHF20L1, UBR2, ARSB, SH3TC2, ZNF805, RHOH, HSD11B1, DMC1, ZBTB48, WDFY2, UEVLD, CABIN1, BNC1, RLF, TTC12, TRAPPC9, RER1, TAMM41, KY, CNTLN, OSTF1, CARS2, PELI2, CD209, ITPRIPL1, GLUD1, ZNF100, DNPEP, MICU1, GAPVD1, ACSL3, PPP3CC, CARD9, SH2D6, NBN, ZNF283, DNMBP, VNN1, HPS1, TTC13, AP3S2, FCRLA, LCLAT1, IL1RAP, BCKDHA, KPNA1, TNS1, YTHDC2, ENTREP3, ELF1, TMEM156, PLCB2, APOBEC3F, STK11, ARHGAP25, ERN1, SRP19, PIP5K1A, ELMO1, GCNT1, SIK3, HPCAL1, CDK11A, CCDC146, S100A3, ABCA1, TBL1XR1, ITIH1, SUSD6, MAST3, POLR3G, ADNP, THAP8, LILRB2, RAB11FIP4, KLHL24, MAPK1, SNPH, CLEC2B, FN3KRP, CENPH, RCSD1, SERPINA1, GNGT1, NAAA, SETDB2, DOCK3, GABARAPL2, ASL, BAZ2A, CHAF1A, TRIM24, ST7L, DLGAP1, RBCK1, SPAG1, HELB, FDPS, REEP5, PXDNL, TES, PIP4K2B, THUMPD1, MACF1, OXNAD1, PARP4, WASHC1, PDHX, CACNA1D, GLI1, ULK3, MRPL13, GDF5, ZNF234, YIF1B, B3GAT2, TNRC6A, KIAA0319L, ATE1, LIPA, KIF13A, IRAK3, PLXNC1, ZDHHC4, CHD9, TMEM50A, TXNL1, GYPA, ABI1, PTK2B, LRRC32, MAP2K3, VWF, MMACHC, NSD3, GNB5, NCOR2, MECR, CRISPLD2, ACTN4, EFCAB13, PADI4, SLC25A29, RUBCNL, FCAR, PHF11, TTC39C, UGGT2, CDC14A, IDNK, DRG1, ZNF718, PPP3R1, DPYD, GSTM2, XRN1, KIF27, ATXN2, NCAPG2, MOB1B, TECPR2, SRPK2, C11orf65, POLI, FIGNL1, H1-6, FGFR4, ZNF613, ELOVL7, PCMT1, LY75, ADGRE2, RALB, SRP9, ENDOV, JAML, PRKD3, ZDHHC21, DGKD, GNB1, BAHCC1, RPTOR, HAPLN3, PARP11, KDM4C, TUBGCP5, PXYLP1, SS18L1, LMBR1, FRS2, TMEM140, MFSD1, LZIC, LOC122539214, RAP1B, RASGEF1C, RNF181, LMNB1, TTN, TBC1D1, RBIS, SEC13, CTNNB1, MEI1, ANKRD11, MMD, PCSK7, ANKRD12, BTNL8, ANK1, CASP8, ZC3H11D, SNUPN, RABEP1, NME1, WLS, WNK1, FECH, FKBP5, RBFOX3, PRR5, CAB39L, PPP1R3B, LPP, SIRPA, ZNF506, IL7R, PSD4, CCDC191, EIF3E, ACOX1, C9orf78, TASOR2, RIC1, AGO2, MGAT5, RNF183, SLC6A16, COMMD10, PCGF3, FOLR3, ARFGAP3, SNX19, ST3GAL1, CFLAR, TMPRSS6, M6PR, CD180, PCGF6, SP100, SCAPER, VRK1, ZFYVE21, BANK1, ARMC6, ADAM28, C1orf105, AFF1, DAO, CHD6, TCIRG1, POM121C, HSPBAP1, DHX40, CNNM4, USP34, HIVEP3, APOBEC3A, ZNF385B, SAMD3, FGD4, CTSC, LSM6, YBEY, FAM120B, PRH1, KDM5A, NUDCD2, USP6, FAM228B, TMOD3, ERMAP, TMCO4, COX6C, FRY, SAR1A, MTNAP1, TBC1D8, SPATA45, SIGLECL1, SLC66A2, NMRK1, DPCD, CD164, AKAP13, ALOX15, TMEM123, KMT2E, DNM2, SVBP, CPT1B, GDI2, DCP2, CNIH3, MZT2A, EFHD2, FLI1, EPHB2, METTL2B, C11orf24, CNST, ARF4, GLCE, ZFAND3, CFAP74, FCRL1, RRP7A, ASH1L, CEBPZOS, TMEM71, PTPN9, TRIQK, PLB1, DENND1B, TIFA, GZMB, RBM23, USP45, NIPAL2, SGPP1, ZFP90, SDCCAG8, MAPKAPK5, CEACAM3, TTC3, ATP5PD, TCF19, COPS7B, NUDT2, GSTM4, HLA-DPA1, GNAQ, PDZK1IP1, COPG2, YWHAQ, ABCB10, WASHC3, CCDC57, ZNF738, UQCC6, EVI5, AHRR, CLEC1B, GJC3, LLGL2, AP3M1, UBE2H, MICAL2, BLOC1S5, NOMO1, BRD9, TTC34, SERPINB1, CA1, PRKCB, LPCAT2, TAB1, PPP4R2, DLG1, MANBA, TK2, AKNA, RFWD3, ANKRD17, KIN, PIK3C3, ACOT13, SLC3A1, SPTA1, ERO1B, TMC8, NBPF12, POLE, DCLRE1C, KARS1, IRF2, GAREM1, SETX, SLC38A6, ISG20, GP6, TMEM87B, IL21R, ERGIC1, ICAM2, ADAM10, RPS9, SLC25A26, PARVG, NT5C2, PSMB9, TESK2, SPIRE2, THAP4, TMEM131L, PARP2, SIL1, ZNF79, FANCA, ATAD3B, TEPSIN, MCOLN2, ARMH3, RAPSN, CDK5RAP2, AKAP7, BBS9, PRSS33, TEP1, TUBGCP4, CHUK, UBE2K, GARRE1, CYLD, NIPSNAP3B, YJU2, IP6K2, NFIA, MYL4, ESYT1, IQSEC1, SLC36A1, MARCHF2, NOTCH2NLC, CD2AP, TAF2, HAL, PIM3, ZNF211, UBXN1, KLHL2, PI4K2B, STRN3, PARP15, SOD2, DDX49, GOLT1B, NOA1, TENT2, KLRK1, ANKHD1, NCKAP1L, PLEKHB2, TNFAIP2, ZNF28, PPP2R5C, NUP42, ABCA7, NRXN2, SIDT1, MBD5, MPPE1, CPEB4, QSOX2, DYM, RBM25, LARP1B, NQO2, TXNRD1, RGS6, SCAMP5, ASPH, NDE1, GPCPD1, HSBP1, TFB1M, EHBP1L1, SRBD1, FPR2, RRP1, SUMF1, ZNF200, MCTP2, SLC16A12, WDFY4, TSPAN16, PEAK1, DENND3, DOCK5, ANXA3, DLG2, PIEZO1, APOL2, IL32, ZBTB4, NCALD, ZNF773, TESPA1, ALAD, SEC22A, UBXN4, ZNF600, TRAIP, KGD4, TMEM43, ZXDC, GPRC6A, ADIPOR2, MRPS21, PSMD13, BLTP1, SULF2, MPRIP, PARD3, SRRT, CYRIB, ARHGEF12, AUH, ZNF701, ZNF585B, NMRAL1, TBC1D17, LY9, MED27, SLC15A5, SHLD2, ZMAT5, NECAP1, KIAA0586, CEACAM21, INSYN2B, CD8B, USP33, SEC14L5, RNF111, USP16, MRPL11, RABGAP1L, GPR135, VAV3, ARHGEF28, LOXL2, LEPR, IL1R2, INPP1, ZNF529, ZSCAN21, PHF19, LARGE1, L3HYPDH, ACSF3, MTIF3, FAM153A, DYRK3, NFKBIL1, DGLUCY, B4GALT2, KIF20B, RSRP1, DNAJA3, PICALM, QTGAL, POLM, PLCL2, CDKN1A, NCAPH2, TBXAS1, GCM1, CUX2, SQOR, PAX8, ADCK2, WRN, PTPRE, TSPAN14, ANKRD60, COA6, CLEC12A, ANKRD33B, PTPRA, PPIG, OAS1, MYO6, DYNC2I1, AAK1, MGAT4D, MPZL3, NPHP3, MS4A6E, TBC1D22A, YME1L1, AHNAK, HLA-E, DDX19B, QPCT, FRMD4A, NUP50, BAZ2B, EXOC2, CEP43, RAD50, PTGER2, EXOC4, FMNL2, KCNAB2, ATP8B4, EIF3G, SLC18B1, IL6R, FEZ2, ITGAM, CMC1, FCGBP, ATOSA, ZNF367, CYP3A5, PRPSAP1, USP3, FNDC1, MYO18A, HPSE2, GLB1, SUCLG2, POC5, LCE1F, HEATR1, LARP4, CHST15, PGGHG, TMEM106B, HECTD1, SIPA1L1, IFI16, NCOR1, RAB40C, UQCC2, CNN2, CSF3R, LARP1, SLC2A14, TBCK, RAB5C, CDKAL1, SH3YL1, ITPR1, SMG1, NPRL3, CLEC16A, HERPUD2, VIRMA, EPHA10, TELO2, RNF144A, VASP, IKZF1, RASSF3, CERS5, GFRA4, CD300C, SAMD9L, MX2, PTGS1, CCDC66, CPQ, STMP1, SESN3, LINS1, WNT3A, ARID1A, AGBL2, PIBF1, RYR1, SLC45A4, SLC22A16, ARHGAP33, NAIP, RHOA, ICAM3, NCOA2, ACCS, NCF2, ATP2B4, NOD1, OBSCN, ACP3, MGAT1, ERAP1, ABRACL, TOR1AIP1, TSPO, LMBRD1, CYFIP1, LYPLAL1, AMFR, MSRB2, AFF4, PIAS1, FCGR3B, GOLGA8A, SH3BGRL2, TRIP12, SLC15A4, HECTD4, SLC25A37, PFKL, CDK7, TPP2, PREX1, IFITM3, MKNK1, APOLTP, MARK3, RBL2, CYFIP2, SFI1, CCDC125, DRC8, APBA2, AP3S1, SEC14L3, MS4A3, ABCD3, KLRD1, RAPGEF2, ZNF564, SMARCAL1, EML4, ZNF468, KIR2DL4, NLRC5, SNX13, DIP2A, CAST, CWF19L2, ANKFY1, NDRG3, MANSC1, STAU2, MAX, LIN54, WARS1, SFXN2, WWP1, SEC62, SLC38A9, FSD2, BST2, CCDC14, SLC22A15, OPA1, KLHDC4, MGAM, PCNX1, MUC17, ASCC1, FAM111B, IFNAR2, STXBP4, BTN3A3, NIBAN1, FAM76B, ADGRE1, ERCC6L2, RPIA, TULP4, SCLT1, KANSL1, RIPOR2, MAP3K20, COL23A1, GNL2, PLAA, ZNF490, TWSG1, TCF12, UVSSA, OS9, FPR1, CHKB, VAPA, SLC44A2, STAT5A, UBE4B, SEC22C, ULK4, RCBTB1, ZNF69, MYOM2, NEU3, ENTPD1, ALG8, MYRIP, RTN4RL1, KIAA0040, ZNF410, MALRD1, CCR4, GOLGA3, TEX10, MEIS1, FUCA1, CYB561A3, CDK12, STAR, FLCN, CLEC7A, ATPAF2, MAST4, HDLBP, CASQ1, GDAP1L1, BICD1, RABL6, CARS1, C11orf21, PIP5KL1, PKD1L2, VPS54, WDR35, DEPDC5, RACGAP1, TFPT, RELCH, ZFP2, GARS1, AVIL, GREB1L, EIF4E3, KLB, SLFN12L, GK5, HACD4, ZNF429, TMEM245, REXO1, POFUT2, NSMCE2, SH3BP5, SLC39A8, ZNF880, MAN2A1, PLCD4, WWOX, EFCAB14, PACC1, ZNF419, SPATA1, PPP1R21, PAAF1, ACTL6B, DDX11, HK3, DHRS4, DCUN1D4, PDSS1, SRGAP2, FOXN3, ZFYVE16, NDUFB1, RGS10, PRMT5, SAMD4B, IRAG2, MPHOSPH9, ACTR3B, TMEM230, THADA, PARL, ZNHIT1, EXOC6, MED23, STRBP, DAP3, PTER, TLCD4, CCDC117, KANK2, IFNAR1, SMAP2, TRIM58, STXBP5L, CCDC107, SRD5A1, SIRPB1, ARID1B, SAT2, SOBP, ZNF66, RCL1, ARF1, MYBPC1, EXOC7, ITGB3BP, ATAD2, NUP98, CHPT1, IMMP2L, CAMTA1, HLA-DQA1, ATP9B, STING1, SPNS1, SIGLEC10, RUFY1, ACTR3C, PRR5L, IFNGR1, SCG5, CKAP5, DRAM2, RHOT2, JARID2, TFRC, HK1, MYRF, ATXN1L, CD226, ZFYVE27, ABCC1, ELF2, MCM5, INTS8, PRKCD, ATP11B, GAL3ST4, NUP107, SP4, GBP7, NAB1, OOSP1, GANC, SLC33A1, ZNF91, HAGH, STON2, TLR6, DPF3, PPP1R12B, MCTP1, PABPN1, SPRYD7, HERC1, VASH2, MOGS, PTH2R, SPECC1, PIGS, SELP, SUPT4H1, EBF4, TPGS2, RSPRY1, ZNF528, SNCAIP, KYAT3, RASGEF1A, NLRP1, PCDH12, RBM39, PATL2, EXPH5, AGPAT3, APOBR, GPATCH2L, MYORG, LOC128706665, ST6GAL1, SLC22A23, FAM162B, DCAF17, EMSY, DIDO1, NDUFS4, ARL4D, SLC38A1, SETD4, BAG6, TC2N, TGM5, AP5S1, SYNE3, C4orf33, HOXC10, ARHGAP26, KAT6A, TP53I13, MAP3K14, ETFA, ARHGAP15, GET1, MED12L, ATL1, PLCE1, RPSA, CD3G, CCDC81, NSFL1C, RAF1, MED13L, CLECL1, ZFP91, MAK, UBE2F, PGS1, MMAB, USF1, CUL3, MXI1, USP25, HSD17B11, MAN1B1, FHIP2A, LILRA5, CCT3, CD300LF, GPR155, DMAC2L, ZNF837, SLC19A1, AP2S1, LCP2, SLC7A13, DDX6, CMIP, STXBP1, TNFSF14, ITGA4, VNN2, CDC42SE2, RBMS3, PSMG4, CD36, TBC1D5, ZKSCAN1, FYN, SCAF1, ST3GAL5, COA1, VSTM1, TUBGCP2, MTMR7, TFDP1, HNRNPK, KLF3, SLC2A9, CDC14B, NOTCH2, F2R, CHURC1, LTN1, TRAK2, RETREG1, RPAP1, CSGALNACT1, LTB, OPTN, BOD1L1, METTL15, GCFC2, LCMT1, SERGEF, EEF1AKMT2, CLC, YIPF1, STX2, RASSF2, MARK2, SLC12A1, NEK5, KCNN2, BLOC1S2, ZNF672, CES1, IL18R1, UGT3A2, PAK1, HCK, NBPF9
